Paper: PMC9777960
Gene lists read by software from the paper's tables and supplementary files (Rummagene). Names were converted to human gene symbols, whatever the organism studied; row order is not kept.

Column: diseases-10-00114.nxml--Other_Names
Caption: ST6Gal-I, and rat ST3Gal-III [125]. Further information regarding sialyltransferase inhibitors can be found in **Table 3**  Important enzymes involved in sialylation, their role in different cancers, and respective treatment strategiesST3GAL1ST3GAL3ST3GAL4ST3GAL6ST6GAL1ST6GALNAC1ST6GALNAC2ST8SIA FamilyNEU Family
Genes (12): ST3GAL3 ST3GAL6 ST6GAL1 ST6GAL2 ST6GALNAC1 ST6GALNAC3 ST6GALNAC5 ST6GALNAC6 ST8SIA3 ST8SIA4 ST8SIA5 ST8SIA6

Column: diseases-10-00114.nxml--Enzyme
Genes (7): ST3GAL1 ST3GAL3 ST3GAL4 ST3GAL6 ST6GAL1 ST6GALNAC1 ST6GALNAC2
